Paper: PMC4738067
Gene lists read by software from the paper's tables and supplementary files (Rummagene). Names were converted to human gene symbols, whatever the organism studied; row order is not kept.

Column: v1.xml-Table_1-Gene_Product
Genes (9): CCL2 LPAR1 LPAR2 LPAR3 LPAR4 LPAR5 LPAR6 SERPINE1 TF
